Gene lists read by software from the paper's tables and supplementary files (Rummagene). Names were converted to human gene symbols, whatever the organism studied; row order is not kept.

Genes (87): ARID1B ARID2 AURKB BCL11A CDK1 CDK2 CREB3 E2F1 E2F2 E2F3 E2F4 E2F5 E2F6 E2F7 EBF1 ELF3 EOMES EPAS1 FOSL1 FOXA1 FOXA2 FOXM1 FOXO4 GATA3 GRHL2 HNF1A HNF4A HOXB13 HSF1 IRF3 IRF4 JUNB KSR1 MAFB MAFF MAFG MAFK MAP3K8 MEF2A MEIS1 MEIS2 MTA2 MYBL2 MYC MYCN MYOD1 NFE2 NFE2L1 NFYB NONO NR2C2 NR2F2 NR2F6 PAK2 PDX1 PIM3 PKNOX1 PLK1 POU2F2 POU4F2 POU5F1 PPARA PRDM1 PRKCA PRKCB PRKCQ RAF1 RBPJ RFX1 RUNX1 SIX2 SMAD2 SMAD3 SOX10 SOX2 SPIB SSRP1 TBX21 TBXT TCF25 TCF4 TCF7 TFDP1 TGIF2 THAP11 ZBED1 ZEB2
Column: MSB-19-e10631-s007.xlsx-Database_EV5-protein
Caption: kinases significantly associated with OS in different tumour types (Fig 4A and B; Dataset **EV5**)  Dataset EV5  Click here for additional data file

Genes (90): ABL1 AKT1 AKT2 AKT3 ATM ATR AURKA AURKB BRAF CAMK2A CAMK2B CAMK2G CAMK4 CDC7 CDK1 CDK2 CDK4 CDK5 CDK9 CHEK1 CSNK1A1 CSNK2A1 CSNK2A2 DYRK1A DYRK2 EGFR FYN GSK3B HCK HIPK2 IKBKB INSR JAK2 KSR1 LCK LYN MAP2K1 MAP2K2 MAP2K3 MAP2K6 MAP3K7 MAP3K8 MAPK1 MAPK10 MAPK12 MAPK13 MAPK14 MAPK3 MAPK7 MAPK8 MAPK9 MAPKAPK2 MAPKAPK5 MARK2 MTOR PAK1 PAK2 PAK4 PDPK1 PIM1 PIM2 PIM3 PLK1 PRKAA1 PRKACA PRKACB PRKACG PRKCA PRKCB PRKCD PRKCE PRKCI PRKCQ PRKCZ PRKD1 PRKDC PRKG1 PRKG2 PTK2 RAF1 RET ROCK1 RPS6KA1 RPS6KA3 RPS6KA5 RPS6KB1 SGK1 SRC SYK TBK1
Column: MSB-19-e10631-s006.xlsx-Database_EV4-kinase
Caption: associations at an FDR < 5% (3,130 for FDR < 1%; Fig 3E; Dataset **EV4**)  Dataset EV4  Click here for additional data file

Genes (289): AHR AR ARID1A ARID1B ARID2 ARID3A ARNT ASCL1 ATF1 ATF2 ATF3 ATF4 ATF6 ATF7 BACH1 BACH2 BATF BCL11A BCL3 BCL6 BHLHE22 BHLHE40 BMAL1 CDX2 CEBPA CEBPB CEBPD CEBPG CLOCK CREB1 CREB3 CREB3L1 CREM CTCFL CUX1 DNMT3B DUX4 E2F1 E2F2 E2F3 E2F4 E2F5 E2F6 E2F7 EBF1 EGR1 EHF ELF1 ELF3 ELF5 ELK1 ELK4 EOMES EPAS1 ERG ESR1 ESR2 ESRRA ETS1 ETS2 ETV1 ETV4 FLI1 FOS FOSL1 FOSL2 FOXA1 FOXA2 FOXJ2 FOXK2 FOXL2 FOXM1 FOXO1 FOXO3 FOXO4 FOXP1 FOXP2 GABPA GATA1 GATA2 GATA3 GATA4 GATA6 GATAD1 GFI1B GLI2 GRHL2 HBP1 HHEX HIF1A HINFP HMBOX1 HNF1A HNF1B HNF4A HNF4G HOXA9 HOXB13 HSF1 IKZF1 IRF1 IRF2 IRF3 IRF4 IRF9 JUN JUNB JUND KDM5B KLF1 KLF3 KLF4 KLF5 KLF6 KLF9 KMT2A LEF1 LHX2 LYL1 MAF MAFB MAFF MAFG MAFK MAX MAZ MBD1 MEF2A MEF2B MEF2C MEIS1 MEIS2 MIER1 MITF MNT MTA1 MTA2 MTA3 MXI1 MYB MYBL2 MYC MYCN MYOD1 NANOG NCOA1 NCOA2 NCOA3 NCOR2 NEUROD1 NFATC1 NFATC2 NFE2 NFE2L1 NFE2L2 NFIC NFKB1 NFKB2 NFYA NFYB NONO NR1H2 NR1H3 NR2C2 NR2F1 NR2F2 NR2F6 NR3C1 NR4A1 NR5A1 NR5A2 NRF1 ONECUT1 OTX2 PAX5 PAX6 PAX8 PBX2 PBX3 PDX1 PGR PKNOX1 POU2F1 POU2F2 POU4F2 POU5F1 PPARA PPARG PRDM1 PRDM14 PROX1 RARA RBPJ RCOR1 REL RELA RELB REST RFX1 RFX2 RFX5 RFXANK RFXAP RUNX1 RUNX2 RUNX3 RXRA SIX2 SIX5 SMAD1 SMAD2 SMAD3 SMAD4 SMAD5 SMARCC2 SNAI2 SNAPC4 SOX10 SOX11 SOX13 SOX2 SOX6 SOX9 SP1 SP2 SP3 SP4 SPI1 SPIB SREBF1 SREBF2 SRF SSRP1 STAT1 STAT2 STAT3 STAT4 STAT5A STAT5B STAT6 TAF1 TAL1 TBP TBX21 TBXT TCF12 TCF25 TCF3 TCF4 TCF7 TCF7L2 TEAD1 TEAD2 TEAD4 TFAP2A TFAP2C TFAP4 TFDP1 TGIF2 THAP1 THAP11 TP53 TP63 TP73 TWIST1 UBTF USF1 USF2 VDR WT1 XBP1 YY1 ZBED1 ZBTB11 ZBTB33 ZBTB7A ZEB1 ZEB2 ZFX ZKSCAN1 ZNF143 ZNF217 ZNF24 ZNF263 ZNF274 ZNF384 ZNF592 ZNF639 ZNF740
Column: MSB-19-e10631-s006.xlsx-Database_EV4-TF
Caption: associations at an FDR < 5% (3,130 for FDR < 1%; Fig 3E; Dataset **EV4**)  Dataset EV4  Click here for additional data file

Genes (317): AHR AKT1 AKT3 AR ARAF ARID1A ARID2 ARNT ASCL1 ATF1 ATF2 ATF3 ATF4 ATF6 ATF7 BACH1 BCL11A BCL3 BCL6 BCR BHLHE22 BHLHE40 BMAL1 BRAF CAMK2A CAMK2G CAMKK2 CDK1 CDK2 CDK4 CDK5 CDK9 CDX2 CEBPA CEBPB CEBPD CEBPG CHUK CLOCK CREB3 CREB3L1 CREM CSNK1A1 CSNK2A2 CTCF CTCFL CUX1 DNMT3B DUX4 E2F1 E2F2 E2F3 E2F4 E2F5 E2F6 E2F7 EBF1 EGR1 EHF ELF1 ELF3 ELF5 ELK4 EOMES EPAS1 ERBB2 ERG ESR1 ESR2 ESRRA ETS1 ETS2 ETV1 ETV4 FOS FOSL1 FOSL2 FOXA1 FOXA2 FOXK2 FOXL2 FOXM1 FOXO1 FOXO4 FOXP1 FOXP2 GATA1 GATA2 GATA3 GATA4 GATA6 GATAD1 GFI1B GLI2 GRHL2 HBP1 HIF1A HINFP HMBOX1 HNF1A HNF1B HNF4A HNF4G HOXA9 HOXB13 HSF1 IKBKE IRAK4 IRF1 IRF2 IRF3 IRF4 IRF9 JUN JUNB KDM5B KLF1 KLF13 KLF3 KLF4 KLF5 KLF6 KLF9 KMT2A KSR1 LATS1 LEF1 LHX2 LYL1 LYN MAFB MAFF MAFG MAFK MAP2K2 MAP3K14 MAPK11 MAPK13 MARK1 MAX MAZ MBD1 MEF2A MEF2B MEF2C MEIS1 MEIS2 MIER1 MITF MNT MTA1 MTA2 MTA3 MXI1 MYBL2 MYC MYCN MYOD1 NANOG NCOA1 NCOA2 NCOA3 NCOR2 NEUROD1 NFATC1 NFATC2 NFE2 NFE2L1 NFE2L2 NFIC NFKB1 NFYA NFYB NLK NONO NR1H2 NR1H3 NR2C2 NR2F1 NR2F6 NR3C1 NR4A1 NR5A1 NR5A2 NRF1 ONECUT1 OTX2 PAX5 PAX6 PAX8 PBX2 PBX3 PDK1 PDX1 PGR PIM1 PIM2 PIM3 PKM PKN1 PKNOX1 PLK1 POU2F1 POU2F2 POU4F2 POU5F1 PPARA PPARG PRDM1 PRDM14 PRKAA1 PRKAA2 PRKACA PRKACB PRKACG PRKCE PRKCI PRKCQ PRKCZ PRKD1 PRKG1 PRKG2 PROX1 RAF1 RARA RCOR1 REL RELA REST RFX1 RFX5 RFXANK RFXAP RPS6KA2 RPS6KA3 RPS6KB1 RPS6KB2 RUNX1 RUNX2 RXRA SIX2 SIX5 SMAD1 SMAD2 SMAD5 SMARCC2 SNAI2 SNAPC4 SOX11 SOX13 SOX2 SOX6 SOX9 SP1 SP2 SP3 SP4 SREBF1 SREBF2 SRF SSRP1 STAT1 STAT2 STAT3 STAT4 STAT5A STAT5B STAT6 STK38 TAF1 TBP TBXT TCF12 TCF25 TCF3 TCF4 TCF7 TCF7L2 TEAD1 TEAD2 TEAD4 TFAP2A TFAP2C TFAP4 TFDP1 TGIF2 THAP1 THAP11 TP53 TP63 TP73 TTK TWIST1 UBTF UHMK1 USF1 VDR WT1 XBP1 YY1 ZBED1 ZBTB11 ZBTB33 ZBTB7A ZEB1 ZEB2 ZFX ZKSCAN1 ZNF143 ZNF217 ZNF24 ZNF263 ZNF274 ZNF384 ZNF592 ZNF639 ZNF740
Column: MSB-19-e10631-s005.xlsx-Database_EV3-protein
Caption: between mutations in other genes and changes in kinase activity levels (Fig 2A; Dataset **EV3**)  Dataset EV3  Click here for additional data file

Genes (2318): A2M A2ML1 AACS AARS2 AASS ABCA1 ABCA12 ABCA13 ABCA3 ABCA4 ABCA5 ABCA6 ABCA7 ABCA8 ABCA9 ABCB1 ABCB11 ABCB4 ABCB6 ABCC1 ABCC10 ABCC12 ABCC2 ABCC4 ABCC5 ABCC6 ABCC9 ABCF1 ABCG2 ABI3BP ABL1 ABL2 ABLIM1 ABTB3 ACACB ACAD10 ACAP1 ACE ACSS1 ACTB ACTN2 ACVR2A ADAM12 ADAM20 ADAM22 ADAM29 ADAM32 ADAM7 ADAMTS17 ADAMTS18 ADAMTS2 ADAMTS5 ADAMTS7 ADAMTS8 ADAMTS9 ADAMTSL1 ADAMTSL3 ADAMTSL4 ADARB2 ADCY2 ADCY3 ADCY4 ADCY6 ADCY8 ADCY9 ADD2 ADD3 ADGB ADGRB1 ADGRG4 AEBP1 AFAP1L1 AFF1 AFF2 AFF4 AFG3L2 AGAP1 AGAP2 AGFG2 AGGF1 AGL AGO1 AGO2 AGTR2 AHNAK AHR AJM1 AK5 AK9 AKAP1 AKAP11 AKAP12 AKAP6 AKNAD1 ALAS2 ALG10B ALG13 ALK ALPK2 ALPK3 ALS2 ALS2CL AMBRA1 AMER1 AMER2 AMER3 AMOTL1 AMY2B ANAPC1 ANAPC2 ANK1 ANK2 ANK3 ANKFN1 ANKHD1 ANKIB1 ANKRD11 ANKRD12 ANKRD17 ANKRD18B ANKRD26 ANKRD27 ANKRD33B ANKRD35 ANKRD36C ANKRD50 ANKRD62 ANKS1A ANKS6 ANO1 ANO3 ANO4 ANO5 ANO6 ANPEP AP1G2 AP2A1 AP2A2 AP3B1 AP4E1 APAF1 APBA1 APBB1 APBB2 APCDD1 APLP1 APOB APPL1 ARAF ARAP1 ARAP2 ARFGAP3 ARFGEF1 ARHGAP10 ARHGAP17 ARHGAP20 ARHGAP24 ARHGAP29 ARHGAP30 ARHGAP31 ARHGAP32 ARHGAP35 ARHGAP44 ARHGAP5 ARHGAP6 ARHGEF10L ARHGEF12 ARHGEF17 ARHGEF18 ARHGEF2 ARHGEF26 ARHGEF28 ARHGEF4 ARHGEF40 ARHGEF5 ARHGEF6 ARID1A ARID4A ARID4B ARID5B ASAP1 ASCC3 ASH1L ASPM ASXL1 ASXL2 ASXL3 ATAD2B ATAD5 ATG2B ATM ATP10A ATP10B ATP10D ATP11B ATP11C ATP13A1 ATP13A4 ATP13A5 ATP1A1 ATP1A4 ATP4A ATP6V0A2 ATP6V0A4 ATP6V1B1 ATP8B3 ATP9A ATP9B ATR ATRN ATRNL1 ATRX ATXN1 ATXN1L ATXN2L ATXN7 AUTS2 AVPR1A AXDND1 AXIN1 AXL B2M B3GNT5 B4GALNT3 B4GALNT4 BACH2 BAIAP3 BAP1 BARHL2 BAZ1B BBS9 BBX BCAN BCAS1 BCHE BCL11B BCL9 BCL9L BCORL1 BEND3 BFSP1 BICC1 BICRA BIN1 BIRC6 BLTP1 BLTP2 BLTP3A BLTP3B BMPR2 BMS1 BNC1 BNC2 BRAF BRCA1 BRCA2 BRD4 BRD8 BRF1 BRINP3 BRIP1 BRPF1 BRPF3 BRWD1 BRWD3 BTAF1 BTBD7 BTRC BUB1 C10orf71 C10orf90 C16orf96 C1orf94 C2CD3 C2orf78 C3 C5 C7 C8B CACNA1B CACNA1D CACNA1E CACNA1F CACNA1G CACNA1H CACNA1I CACNA1S CACNA2D2 CACNA2D4 CADPS CALN1 CAMSAP1 CAMSAP2 CAMSAP3 CAMTA1 CAMTA2 CAND1 CAND2 CAPN14 CAPN6 CARD6 CASKIN1 CASP8 CASS4 CASZ1 CATSPERD CATSPERE CATSPERG CBFA2T3 CBLB CCAR1 CCDC146 CCDC178 CCDC181 CCDC39 CCDC40 CCDC66 CCDC73 CCDC80 CCDC85A CCDC88A CCDC88C CCPG1 CCSER1 CCT8L2 CD163 CD163L1 CD1E CD22 CD248 CD6 CDAN1 CDC42BPG CDC5L CDC73 CDCA2 CDH1 CDH10 CDH12 CDH2 CDH20 CDH24 CDH5 CDH6 CDH8 CDH9 CDHR5 CDK12 CDK13 CDK5RAP2 CDKL5 CDON CEBPZ CELSR1 CELSR2 CELSR3 CEMIP2 CENPF CEP104 CEP112 CEP164 CEP170 CEP250 CEP290 CEP295 CEP350 CEP95 CEP97 CGNL1 CHAF1A CHAT CHD2 CHD3 CHD5 CHD6 CHD7 CHD8 CHD9 CHGB CHPF2 CHRD CHRNB2 CHST15 CHST3 CHST7 CHST8 CHSY3 CHTF18 CIC CIITA CILP CIP2A CIT CKAP4 CKAP5 CLASP1 CLASRP CLCA1 CLCA2 CLCN1 CLCN2 CLCN4 CLCN6 CLEC14A CLIP1 CLIP3 CLMN CLOCK CLSTN2 CLSTN3 CLTC CMYA5 CNGA3 CNGA4 CNGB1 CNGB3 CNNM1 CNNM2 CNOT1 CNST CNTN2 CNTN4 CNTN5 CNTNAP1 CNTNAP5 COBL COBLL1 COG7 COL12A1 COL14A1 COL15A1 COL16A1 COL17A1 COL18A1 COL20A1 COL21A1 COL22A1 COL28A1 COL4A1 COL4A2 COL4A3 COL4A4 COL4A5 COL4A6 COL5A1 COL5A2 COL6A1 COL6A3 COL7A1 COL9A1 COLEC12 COPA CORIN CPAP CPD CPED1 CPNE8 CPXM2 CPZ CR2 CRACD CRB1 CRB2 CREBBP CRIM1 CRISPLD1 CRMP1 CROCC CRTAC1 CSF1R CSMD3 CSNK1D CSPG4 CSTF2T CTNNA1 CTNNA2 CTNNA3 CTNNB1 CTNND2 CTR9 CTTNBP2 CUBN CUL3 CUL7 CUL9 CUX1 CUX2 CWF19L2 CYLC1 CYLC2 CYP11B1 CYP11B2 CYP2A6 CYP2A7 CYP4F2 CYP4F22 CYP7B1 DAAM1 DAB2IP DACT1 DAGLA DBH DCAF4L2 DCAF8L2 DCC DCHS1 DCLRE1C DCSTAMP DDHD1 DDI1 DDX10 DDX43 DDX51 DDX53 DEAF1 DENND2A DENND2C DENND3 DENND4A DENND4B DENND5A DGKD DGKG DGKH DGKQ DHX29 DHX30 DHX36 DHX9 DIAPH3 DIDO1 DIP2A DIP2B DIP2C DIS3 DISP1 DLC1 DLEC1 DLG5 DLL1 DMBT1 DMD DMGDH DMRTA1 DMXL2 DNA2 DNAAF9 DNAH10 DNAH11 DNAH12 DNAH3 DNAH5 DNAH6 DNAH7 DNAH8 DNAH9 DNAI1 DNAI3 DNAJC13 DNAJC6 DNM1 DNMBP DNMT1 DNMT3B DOCK1 DOCK10 DOCK11 DOCK2 DOCK3 DOCK5 DOCK6 DOCK9 DOP1A DOP1B DPP10 DPP6 DPP8 DPY19L2 DPYS DRD2 DRD5 DSC1 DSC3 DSCAM DSE DSEL DSG2 DSG3 DSP DSPP DUOX1 DUOX2 DVL2 DVL3 DYNC1H1 DYNC1I2 DYNC2H1 DYNC2I1 DYRK2 DYSF E2F7 EBF1 ECE1 ECE2 EDC4 EDIL3 EFCAB13 EFCAB5 EFHC1 EFTUD2 EGFLAM EGFR EGR2 EHBP1 EHBP1L1 EHD3 EHMT1 EIF3A EIF3B EIF4G1 EIF4G3 EIF5B ELAPOR2 ELFN1 ELFN2 ELMO1 ELOA2 EMC1 EMILIN2 EMILIN3 EML1 EML3 EML6 ENAM ENPEP ENTREP2 EOMES EP300 EPB41L1 EPB41L3 EPG5 EPHA3 EPHA5 EPHA8 EPHB2 EPS15 EPX ERBB3 ERBB4 ERC2 ERCC6 ERN1 ESPNL ESRP1 ESYT3 EVPL EXOC2 EXOC4 EXOC6 EXT1 EXTL3 EYA4 EYS EZHIP F13A1 F13B F5 F8 FAM120A FAM120B FAM120C FAM135B FAM13A FAM171A1 FAM171B FAM184A FAM186A FAM186B FAM194C FAM47B FAN1 FANCI FANCM FARP1 FARP2 FASN FASTKD5 FAT1 FAT2 FAT4 FBH1 FBN1 FBN2 FBRSL1 FBXL17 FBXO10 FBXO21 FBXO30 FBXW7 FCRL3 FCRL5 FER FER1L6 FES FGA FGD2 FGD5 FGD6 FGFR2 FHOD1 FHOD3 FILIP1 FILIP1L FIZ1 FKBP15 FKBP9 FLG FLG2 FLII FLNA FLNC FLRT2 FLT1 FLT3 FLT4 FMN2 FMNL1 FN1 FNDC1 FNDC3A FNDC3B FOXG1 FOXK1 FREM1 FREM2 FREM3 FRMD4A FRMD6 FRMPD3 FRYL FSCB FSIP2 FTMT FXR1 FXR2 FYCO1 FZD1 FZD10 FZD6 GABRB1 GABRB3 GALNT15 GALNT2 GALNT8 GALNTL6 GALR1 GAN GARNL3 GARRE1 GATA6 GBF1 GBP7 GCFC2 GDF6 GGA1 GIGYF1 GIMAP4 GIMAP8 GIT2 GJC2 GLB1L3 GLDC GLI1 GLI3 GLUD2 GLYR1 GNPTAB GOLGA2 GOLIM4 GON4L GP2 GPATCH1 GPATCH2 GPATCH8 GPR101 GPR149 GPR158 GPR45 GPR78 GPRASP1 GRAMD1B GRIA1 GRIA2 GRID2 GRID2IP GRIK5 GRIN2B GRIN2C GRIN3A GRM1 GRM2 GRM3 GRM4 GRM7 GRM8 GSPT2 GTF3C1 GTSE1 GUCY1A1 GUCY1B1 GUCY2C GUCY2D GUF1 GYS2 HAL HAUS6 HCFC2 HCN1 HCRTR2 HDAC4 HDAC6 HDAC9 HDC HDLBP HEATR5B HECTD1 HECW1 HELB HELQ HELZ HELZ2 HEPHL1 HERC2 HFM1 HGF HGFAC HHIPL2 HIP1R HIPK2 HIVEP1 HIVEP3 HMCN1 HOOK2 HPS3 HPSE2 HR HS6ST1 HSPA12A HSPA6 HSPG2 HTR1B HTR2A HTR2C HTT HUWE1 HYDIN IARS1 IBTK ICAM5 ICE1 IDE IFIH1 IFT140 IFT172 IFT88 IGF1R IGF2BP1 IGF2R IGSF1 IGSF10 IGSF3 IGSF9 IGSF9B IL16 IL17RA IL17RD IL18RAP IL1RAPL1 IL1RAPL2 IL21R IL33R IL7R ILDR2 IMPG1 IMPG2 INAVA INCENP INF2 INO80 INPP5J INPPL1 INSR INSRR INTS1 INTS2 INTS6 INTS7 INVS IPO11 IPO4 IPO9 IQCN IQGAP1 IQGAP3 IREB2 IRF2BPL IRS1 IRS4 IRX1 ISLR2 ITGA10 ITGA2 ITGA8 ITGA9 ITGAD ITGAL ITGAM ITGAX ITGB8 ITIH1 ITIH6 ITK ITPKB ITPR2 ITPR3 ITSN1 ITSN2 JAG1 JAKMIP1 JAKMIP2 JARID2 JCAD JMJD1C JPH1 JPH3 KANSL1L KAT2A KAT2B KAT6B KAZN KBTBD6 KCNA1 KCNA3 KCNA4 KCNB1 KCNC1 KCNC2 KCNC3 KCND1 KCND2 KCND3 KCNH1 KCNH2 KCNH4 KCNH5 KCNH6 KCNH8 KCNJ3 KCNMA1 KCNS1 KCNT2 KCNU1 KCNV2 KCTD3 KDM2A KDM2B KDM4B KDM5A KDM5B KDM6B KDR KEAP1 KEL KIAA0319L KIAA0753 KIAA0825 KIAA1210 KIAA1217 KIAA1549 KIAA1549L KIAA1586 KIAA1614 KIDINS220 KIF13A KIF13B KIF14 KIF15 KIF17 KIF19 KIF20B KIF21B KIF26A KIF26B KIF27 KIF2B KIF3C KIF4B KIF5B KIF5C KIF7 KIFAP3 KIFC2 KIFC3 KIRREL2 KL KLB KLHL1 KLHL29 KLHL32 KLHL40 KMT2B KMT2D KNDC1 KNTC1 KRAS KRT33B KRT78 KRT84 KSR2 KTN1 L1CAM L3MBTL4 LAMA1 LAMA2 LAMA3 LAMA4 LAMA5 LAMC1 LARP1B LARS1 LAS1L LATS2 LCOR LCP2 LDLR LEF1 LEPR LGR5 LHCGR LIFR LIPE LMAN1 LMOD2 LMTK1 LMTK2 LMTK3 LNPEP LONRF2 LONRF3 LOXL3 LPA LPO LRBA LRCH2 LRIT1 LRP1 LRP12 LRP1B LRP2 LRP5 LRP6 LRPPRC LRRC36 LRRC4 LRRC40 LRRC4C LRRC8A LRRC8C LRRCC1 LRRFIP1 LRRIQ1 LRRK1 LRRK2 LRRN1 LRRN2 LRRTM1 LRRTM3 LRTM3 LTBP1 LTBP2 LTBP3 LTBP4 LUZP1 MADD MAG MAGEB3 MAGEC1 MAGEC3 MAGEE1 MAGI2 MAML1 MAN2A1 MAN2B2 MANBA MAP1A MAP1B MAP1S MAP2 MAP3K1 MAP3K21 MAP3K4 MAP3K5 MAP3K9 MAP4K3 MAP4K4 MAP7D1 MAPK4 MAPK8IP3 MARCO MARK1 MARK3 MAST1 MAST2 MAST3 MATR3 MB21D2 MBD5 MBD6 MBOAT2 MBTPS1 MCF2 MCM10 MCM7 MCMDC2 MCPH1 MCTP1 MCTP2 MDC1 MDGA2 MDN1 MECP2 MED12L MED13 MED14 MED23 MED24 MED25 MEGF10 MEGF11 MEGF8 MERTK MEX3B MEX3D MFHAS1 MGAM MIA3 MICAL3 MIDEAS MINAR1 MINK1 MIS18BP1 MKI67 MKRN3 MLH1 MLLT10 MMEL1 MMP16 MMP2 MMP9 MMS22L MMUT MN1 MORC4 MOV10L1 MRC1 MRC2 MROH2B MROH7 MSH3 MSH4 MSH6 MSR1 MT-ND4 MTA1 MTF1 MTHFD1L MTMR11 MTMR3 MTMR8 MTMR9 MTOR MTREX MTSS1 MTSS2 MUC16 MUC17 MUC22 MUC5B MUC6 MVP MXRA5 MXRA8 MYCBP2 MYH1 MYH13 MYH2 MYH3 MYH4 MYH7 MYH8 MYH9 MYO10 MYO15A MYO18A MYO1G MYO3A MYO5A MYO5B MYO5C MYO7A MYO7B MYO9A MYO9B MYOC MYOCD MYOF MYPN MYRF MYRIP MYT1L MZF1 N4BP2 NAA25 NAALAD2 NAALADL1 NAALADL2 NACAD NAV1 NAV2 NAV3 NBAS NBEAL1 NBEAL2 NCAM2 NCAN NCAPD2 NCAPD3 NCAPG NCBP1 NCK2 NCOA2 NCOA3 NCOA5 NCOR1 NCOR2 NDN NDNF NDST1 NDST4 NEB NEDD4L NEFM NEIL3 NEK1 NEK8 NELL1 NELL2 NES NEURL4 NEXMIF NEXN NF1 NFATC2 NFE2L3 NHSL1 NIBAN1 NIBAN2 NID1 NID2 NIN NIPBL NKTR NLGN2 NLRC5 NLRP1 NLRP11 NLRP3 NLRP4 NLRP5 NLRP9 NME8 NOBOX NOD2 NOMO1 NOS2 NOTCH1 NOTCH2 NPAP1 NPAS3 NPAT NPC1 NPC1L1 NPFFR2 NPHP3 NPHS1 NPR1 NPR2 NPTX2 NR0B1 NR4A2 NRAP NRBP2 NRG1 NRG3 NRP1 NRXN1 NRXN2 NSD1 NSUN2 NTRK1 NTRK3 NUGGC NUMA1 NUP155 NUP188 NUP205 NUP210 NUP210L NUTM1 NXPE2 NYAP1 NYNRIN OAS2 OAS3 OBI1 OBSL1 OCA2 ODAD2 OFD1 OGA OGT OLFML2A OLFML2B OPRK1 OR10H5 OR13D1 OR13F1 OR1C1 OR2L2 OR2M2 OR2M3 OR2T1 OR4C15 OR4C3 OR4K5 OR4M2 OR4N2 OR51E2 OR52J3 OR5D18 OR5F1 OR5L2 OR5M8 OR6F1 OR6K6 OR6P1 OR8U3 OSBPL10 OSBPL1A OSBPL3 OSBPL7 OSMR OTOG OTOL1 OTOP1 OTUD7A OVCH1 PABPC5 PACS2 PALD1 PAN3 PAPOLG PAPPA PAPPA2 PARD3 PARD3B PARP10 PARP14 PAX1 PAXBP1 PBRM1 PCARE PCDH1 PCDH10 PCDH12 PCDH15 PCDH17 PCDH19 PCDH20 PCDH8 PCDH9 PCDHA1 PCDHA10 PCDHA11 PCDHA12 PCDHA2 PCDHA3 PCDHA4 PCDHA5 PCDHA6 PCDHA7 PCDHA8 PCDHA9 PCDHAC1 PCDHB11 PCDHB12 PCDHB14 PCDHB15 PCDHB3 PCDHB6 PCDHB7 PCDHB8 PCDHGA10 PCDHGA5 PCDHGA7 PCDHGA8 PCDHGA9 PCDHGB2 PCDHGB3 PCDHGB4 PCDHGB6 PCDHGB7 PCDHGC3 PCF11 PCNT PCSK5 PCSK7 PDCD11 PDE3A PDE3B PDE4B PDE4DIP PDE5A PDE8A PDE8B PDGFRA PDS5B PDZD2 PDZD4 PDZRN4 PEG3 PER2 PER3 PEX5L PFAS PFKP PGBD3 PGBD4 PHACTR4 PHC1 PHF14 PHF2 PHF20L1 PHF3 PHIP PHKA1 PHKA2 PHKB PHLDB1 PHLPP2 PHRF1 PHTF1 PHTF2 PIBF1 PIEZO1 PIGG PIGO PIGQ PIK3C2B PIK3C2G PIK3CA PIK3CG PIK3R1 PIK3R4 PIK3R5 PIKFYVE PITPNM3 PIWIL1 PJA1 PKD1 PKD2L1 PKDREJ PKHD1 PKHD1L1 PKN1 PKN2 PKN3 PKP2 PKP3 PKP4 PLA2G3 PLA2R1 PLCB1 PLCB2 PLCG1 PLCG2 PLCH1 PLCL1 PLD1 PLEC PLEKHA4 PLEKHA5 PLEKHA7 PLEKHG1 PLEKHG3 PLEKHG4 PLEKHG4B PLEKHG5 PLEKHH1 PLG PLK4 PLOD2 PLOD3 PLXNA2 PLXNA3 PLXNA4 PLXNB3 PLXNC1 PLXND1 PML PNISR PNN PNPLA3 POLD1 POLE POLG POLQ POLR3A POLR3B POLR3E POM121 POM121L12 POM121L2 POSTN POT1 POTEC POTEE POTEF POTEJ POU4F2 PPARGC1A PPEF1 PPFIA1 PPFIA2 PPIG PPL PPP1R13B PPP1R16B PPP1R26 PPP1R3F PPP6R1 PPP6R3 PRDM1 PRDM15 PRDM2 PRDM9 PREX1 PREX2 PRICKLE2 PRKAA2 PRKCB PRKCQ PRKD1 PRMT2IP PROB1 PROS1 PRPF3 PRR14L PRR23A PRRC2B PRTG PRUNE2 PSD PSD2 PSD4 PSME4 PTCH1 PTCH2 PTEN PTGFRN PTGS1 PTPN12 PTPN13 PTPN14 PTPN23 PTPN4 PTPRB PTPRE PTPRF PTPRG PTPRK PTPRN PTPRN2 PTPRO PTPRQ PTPRT PTPRU PTPRZ1 PTX4 PUM1 PWP1 PWWP2A PWWP2B PXDN PXDNL PYGB PZP QRICH2 R3HDM2 RAB11FIP1 RAB3GAP2 RAD51AP2 RAD54B RAD54L2 RADIL RAG2 RALGAPA1 RALGAPA2 RANBP2 RAPGEF2 RAPGEF4 RAPH1 RASA1 RASAL2 RASGRF1 RASGRF2 RB1 RBBP6 RBL1 RBL2 RBM12B RBM14 RBM20 RBM27 RBM33 RBM46 RBM6 RBMXL2 RBMXL3 RBPJL RECK RELCH RELN RERE RET REV1 REV3L RFPL4A RFX2 RFX5 RGS22 RHOBTB1 RHPN2 RICTOR RIF1 RIMBP2 RIN2 RIN3 RIPOR2 RLF RNASEL RNF123 RNF17 RNF20 RNF213 RNF220 ROBO1 ROBO2 ROBO3 ROBO4 ROCK1 ROR2 ROS1 RP1 RPAP1 RPAP2 RPL22 RPRD2 RPS6KA2 RPS6KA3 RPS6KA4 RRP1B RSBN1L RSF1 RSPH4A RSPH6A RTKN2 RTL1 RTL3 RTL9 RTN1 RTN4 RTTN RXRG RYR1 RYR2 RYR3 SACK1B SACK1C SACK1E SACK1H SACS SAFB2 SALL3 SAMD9 SART3 SASH1 SBF2 SBNO2 SBSN SCAF1 SCAF11 SCAF4 SCAF8 SCAP SCFD2 SCML2 SCN11A SCN1A SCN4A SCN5A SCN7A SCN8A SCRIB SCUBE1 SCYL2 SDHA SDK1 SEC16B SEC23IP SEC24D SEC63 SEL1L2 SEL1L3 SELP SEMA3A SEMA3E SEMA4C SEMA4F SEMA5A SEMA5B SEMA6C SEMG2 SERPINA11 SERPINB10 SERPINB4 SETBP1 SETD1A SEZ6 SEZ6L SEZ6L2 SFI1 SFMBT2 SFSWAP SGSM1 SH2B1 SH2D3C SH3GL3 SH3RF3 SH3TC1 SH3TC2 SHANK2 SHROOM1 SHROOM2 SHROOM3 SI SIGLEC1 SIGLEC10 SIGLEC6 SIGLEC7 SIPA1L1 SIX3 SIX4 SIX5 SKIC2 SKIC3 SLC10A4 SLC12A5 SLC12A7 SLC12A9 SLC13A3 SLC14A2 SLC17A6 SLC18A3 SLC22A2 SLC24A2 SLC26A4 SLC26A7 SLC26A9 SLC27A1 SLC35F1 SLC36A2 SLC39A12 SLC3A1 SLC4A10 SLC4A7 SLC4A8 SLC5A5 SLC6A1 SLC6A16 SLC6A18 SLC6A19 SLC6A5 SLC7A13 SLC7A9 SLC8A2 SLC8A3 SLC9A3 SLC9C1 SLC9C2 SLCO1B1 SLFN12L SLFN5 SLIT1 SLIT2 SLIT3 SLITRK1 SLITRK2 SLITRK3 SLITRK5 SLITRK6 SLK SLX4 SMARCA1 SMARCA5 SMARCAD1 SMARCAL1 SMC1A SMC2 SMC5 SMCHD1 SMCR8 SMG1 SMO SMTN SNAPC4 SNCAIP SND1 SNED1 SNRNP200 SNTB1 SNTG2 SNX18 SNX19 SNX29 SOBP SON SORBS2 SORCS1 SORCS2 SORL1 SOS2 SOX30 SOX9 SP140 SPAG16 SPAG17 SPAST SPATA16 SPATA31A6 SPATA31E1 SPATA31H1 SPECC1L SPEF2 SPEG SPEM2 SPG11 SPG7 SPHKAP SPIRE2 SPPL2C SPTA1 SPTAN1 SPTBN1 SPTBN4 SPTBN5 SRBD1 SRCAP SREBF2 SRGAP1 SRGAP3 SRPK1 SRRM1 SRRM2 SSC5D SSH1 SSH2 SSRP1 STAB1 STAB2 STAG1 STARD13 STARD8 STARD9 STAT1 STAT3 STAT5B STK10 STK11 STK31 STON2 STOX2 STXBP5 STXBP5L SUCO SULF1 SUPT16H SUPT6H SUSD2 SV2A SYCP2 SYCP2L SYDE1 SYDE2 SYMPK SYNE2 SYNE3 SYNJ2 SYNPO SYNPO2L SYT3 SYT4 TACC2 TACR3 TAF1L TAF3 TAF4 TAF4B TAGAP TANC1 TANC2 TANGO6 TAOK3 TAS1R2 TAS1R3 TASOR2 TATDN2 TAX1BP1 TBC1D1 TBC1D25 TBC1D32 TBC1D4 TBC1D9 TBC1D9B TBL1XR1 TBR1 TBX18 TBX22 TBX3 TBX4 TCERG1 TCF20 TCF25 TCF7L2 TCHH TDRD12 TDRD6 TDRD7 TEAD2 TECPR1 TECRL TECTA TEK TENM2 TENM3 TENM4 TEP1 TEX10 TEX2 TF TFDP1 TG TGFBR2 TGM1 TGM6 TGM7 THADA THBS2 THBS3 THOC2 THSD7A TIAM1 TICRR TIE1 TIMELESS TJP1 TJP3 TKTL2 TLE1 TLE3 TLL2 TLN1 TLR2 TLR4 TLR7 TLR9 TMC3 TMC5 TMCC2 TMEM131 TMEM132A TMEM132C TMEM132D TMEM132E TMF1 TMPRSS6 TMPRSS9 TMTC1 TMTC2 TNC TNIK TNKS TNKS2 TNN TNRC18 TNRC6A TNRC6B TNS1 TOGARAM1 TOGARAM2 TONSL TOP1 TOP2A TOP2B TOP3A TOPAZ1 TOPORS TOX TP53 TP63 TP73 TPO TPP2 TPR TPTE2 TPX2 TRANK1 TRAPPC10 TRAPPC12 TRAPPC9 TRERF1 TRHDE TRIM33 TRIM41 TRIM42 TRIM55 TRIM64B TRIM67 TRIM68 TRIO TRIP11 TRIP12 TRIP4 TROAP TRPA1 TRPC1 TRPC5 TRPC6 TRPM4 TRPM6 TRPM7 TRPS1 TRPV3 TRPV6 TRRAP TSC1 TSC2 TSHR TSSK1B TTBK1 TTC12 TTC13 TTC17 TTC28 TTC7B TTF1 TTF2 TTK TTLL5 TTLL7 TUBA3E TUBGCP2 TUBGCP3 TUBGCP6 TULP4 TUSC3 TUT4 TUT7 TYRO3 U2SURP UBA1 UBE2O UBE3B UBE3C UBN2 UBQLN2 UBR1 UBR2 UBR3 UBR4 UBR5 UGGT1 UGGT2 UGT3A1 UGT8 UMODL1 UNC13B UNC13C UNC13D UNC5A UNC79 UNC80 URB1 URB2 USH2A USHBP1 USP1 USP11 USP13 USP15 USP16 USP17L2 USP19 USP24 USP28 USP29 USP31 USP32 USP34 USP38 USP5 USP53 USP54 USP7 USP9X USPL1 UTRN VAV1 VAV2 VCAM1 VCAN VCPIP1 VILL VIRMA VLDLR VPS13B VPS13C VPS18 VPS35 VPS51 VSIG10L VSTM4 VTN VWA3A VWA3B VWA8 VWCE VWDE VWF WASF3 WASHC4 WDFY3 WDFY4 WDR19 WDR33 WDR35 WDR49 WDR59 WDR62 WDR7 WDR70 WDR81 WDR87 WDR90 WDR91 WDTC1 WHAMM WNK1 WNK2 WNT16 WSCD2 WWC1 WWC2 WWP2 XDH XIRP1 XKR4 XPO6 XPO7 XPOT XRN2 XYLT2 YEATS2 YTHDC2 ZAP70 ZBTB16 ZBTB20 ZBTB39 ZBTB4 ZBTB41 ZC3H13 ZC3H18 ZC3H3 ZC3H4 ZCCHC2 ZDBF2 ZDHHC8 ZEB1 ZFAT ZFC3H1 ZFHX2 ZFHX3 ZFP28 ZFP82 ZFPM2 ZFR ZFR2 ZFYVE26 ZFYVE28 ZHX3 ZIC4 ZKSCAN2 ZKSCAN7 ZMAT1 ZMIZ1 ZMYM4 ZMYM6 ZNF106 ZNF132 ZNF14 ZNF180 ZNF184 ZNF208 ZNF215 ZNF234 ZNF236 ZNF253 ZNF256 ZNF264 ZNF280A ZNF281 ZNF292 ZNF318 ZNF331 ZNF33B ZNF354A ZNF365 ZNF385D ZNF407 ZNF416 ZNF420 ZNF423 ZNF43 ZNF430 ZNF439 ZNF441 ZNF442 ZNF443 ZNF451 ZNF462 ZNF469 ZNF486 ZNF492 ZNF496 ZNF516 ZNF527 ZNF530 ZNF532 ZNF536 ZNF541 ZNF543 ZNF567 ZNF608 ZNF611 ZNF614 ZNF616 ZNF627 ZNF628 ZNF629 ZNF646 ZNF648 ZNF649 ZNF652 ZNF675 ZNF678 ZNF695 ZNF697 ZNF7 ZNF708 ZNF71 ZNF729 ZNF730 ZNF775 ZNF780B ZNF804A ZNF804B ZNF814 ZNF816 ZNF831 ZNF835 ZNF850 ZNF853 ZNF862 ZNF865 ZNF875 ZNF880 ZNF91 ZNF92 ZNF98 ZNF99 ZNRF3 ZSCAN20 ZSWIM4 ZSWIM5 ZSWIM6 ZSWIM8 ZXDC ZZEF1
Column: MSB-19-e10631-s005.xlsx-Database_EV3-mutated_gene
Caption: between mutations in other genes and changes in kinase activity levels (Fig 2A; Dataset **EV3**)  Dataset EV3  Click here for additional data file

Genes (397): ABL1 AHR AKT1 AKT2 AKT3 AR ARAF ARID1A ARID1B ARID2 ARID3A ARNT ASCL1 ATF1 ATF2 ATF3 ATF4 ATF6 ATF7 ATM ATR AURKA BACH1 BACH2 BATF BCL11A BCL3 BCL6 BCR BHLHE22 BHLHE40 BMAL1 BRAF CAMK1 CAMK2A CAMK2B CAMK2D CAMK2G CAMK4 CAMKK2 CDC7 CDK1 CDK14 CDK2 CDK4 CDK7 CDK9 CDX2 CEBPA CEBPB CEBPD CHEK2 CHUK CLK2 CLOCK CREB1 CREB3 CREB3L1 CREM CSNK1E CSNK2A2 CTCF CUX1 DAPK1 DAPK3 DNMT3B DYRK1A DYRK2 E2F1 E2F2 E2F3 E2F4 E2F5 E2F6 E2F7 EBF1 EEF2K EGFR EGR1 EHF EIF2AK2 ELF1 ELF3 ELK1 ELK4 EPAS1 EPHA2 ERG ESR1 ESR2 ESRRA ETS1 ETS2 ETV1 ETV4 FGR FLI1 FLT3 FOS FOSL1 FOSL2 FOXA1 FOXA2 FOXJ2 FOXK2 FOXM1 FOXO1 FOXO3 FOXO4 FOXP1 FOXP2 FYN GABPA GATA1 GATA2 GATA3 GATA6 GATAD1 GLI2 GRHL2 GRK5 GRK6 GSK3A GSK3B HBP1 HCK HHEX HIF1A HMBOX1 HNF1A HNF1B HNF4A HNF4G HSF1 IKBKB IKBKE IKZF1 ILK IRF1 IRF2 IRF3 IRF4 IRF9 JAK2 JUN JUNB JUND KDM5B KLF13 KLF3 KLF4 KLF5 KLF6 KLF9 KMT2A LATS1 LATS2 LCK LEF1 LHX2 LRRK2 LYL1 LYN MAF MAFB MAFF MAFG MAFK MAP2K1 MAP2K2 MAP2K3 MAP2K4 MAP2K6 MAP3K1 MAP3K11 MAP3K3 MAP3K5 MAP3K7 MAP3K8 MAPK1 MAPK10 MAPK11 MAPK13 MAPK14 MAPK3 MAPK7 MAPK9 MAPKAPK2 MAPKAPK3 MAPKAPK5 MARK1 MARK2 MARK3 MAX MAZ MBD1 MEF2A MEF2B MEF2C MEIS1 MEIS2 MELK MET MIER1 MITF MKNK1 MNT MTA1 MTA2 MTA3 MTOR MXI1 MYBL2 MYC MYCN MYLK NCOA1 NCOA2 NCOA3 NCOR1 NCOR2 NEK2 NEUROD1 NFATC1 NFATC2 NFE2L1 NFE2L2 NFIC NFKB1 NFKB2 NFYA NFYB NONO NR1H2 NR1H3 NR2C2 NR2F1 NR2F2 NR2F6 NR3C1 NR4A1 NR5A1 NR5A2 NRF1 PAK1 PAK2 PAK4 PAK6 PAX5 PAX6 PBX2 PBX3 PDK1 PDPK1 PGR PKMYT1 PKN1 PKNOX1 POU2F1 POU2F2 POU5F1 PPARA PPARG PRDM1 PRKAA1 PRKAA2 PRKACA PRKACB PRKCA PRKCB PRKCD PRKCE PRKCI PRKCQ PRKCZ PRKD1 PRKD2 PRKDC PRKG1 PROX1 PTK2 PTK2B RAF1 RARA RBPJ RCOR1 REL RELA RELB REST RFX1 RFX2 RFX5 RFXANK RFXAP ROCK1 ROCK2 ROS1 RPS6KA1 RPS6KA3 RPS6KA4 RPS6KA5 RPS6KB1 RPS6KB2 RUNX1 RUNX2 RUNX3 SGK1 SIX5 SMAD1 SMAD2 SMAD3 SMAD4 SMAD5 SMARCC2 SNAPC4 SOX10 SOX13 SOX6 SOX9 SP1 SP2 SP3 SP4 SPI1 SPIB SRC SREBF1 SREBF2 SRF SRPK1 SSRP1 STAT1 STAT2 STAT3 STAT4 STAT5A STAT5B STAT6 STK11 STK38 SYK TAF1 TAL1 TBK1 TBP TBX21 TCF12 TCF25 TCF3 TCF4 TCF7 TCF7L2 TEAD1 TEAD2 TEAD4 TFAP2A TFAP2C TFAP4 TFDP1 TGIF2 THAP1 THAP11 TP53 TP63 TP73 TWIST1 UBTF ULK1 USF1 USF2 VDR VRK1 WEE1 WNK1 WNK2 WNK4 XBP1 YES1 YY1 ZBED1 ZBTB11 ZBTB33 ZBTB7A ZEB1 ZEB2 ZFX ZKSCAN1 ZNF143 ZNF217 ZNF24 ZNF263 ZNF274 ZNF384 ZNF592 ZNF639 ZNF740
Column: MSB-19-e10631-s004.xlsx-Database_EV2-protein
Caption: gene copy number (CNV), mRNA, protein and phosphorylation levels of the respective protein (Dataset **EV2**)  Dataset EV2  Click here for additional data file

Genes (218): ABL1 AKT1 AKT2 AKT3 ALK ARAF ATM ATR AURKA AURKB AXL BCR BLK BMX BRAF BRSK2 BTK CAMK1 CAMK2A CAMK2B CAMK2D CAMK2G CAMK4 CAMKK1 CAMKK2 CDC42BPA CDC7 CDK1 CDK14 CDK16 CDK2 CDK3 CDK4 CDK5 CDK6 CDK7 CDK9 CHEK1 CHEK2 CHKA CHUK CLK1 CLK2 CSK CSNK1A1 CSNK1D CSNK1E CSNK2A1 CSNK2A2 DAPK1 DAPK3 DYRK1A DYRK1B DYRK2 EEF2K EGFR EIF2AK2 EPHA2 ERBB2 FER FGFR3 FGR FLT3 FLT4 FYN GRK2 GRK5 GRK6 GSK3A GSK3B HCK HIPK1 HIPK2 IKBKB IKBKE ILK INSR IRAK4 JAK2 KSR1 LATS1 LATS2 LCK LRRK2 LYN MAP2K1 MAP2K2 MAP2K3 MAP2K4 MAP2K6 MAP2K7 MAP3K1 MAP3K10 MAP3K11 MAP3K12 MAP3K14 MAP3K20 MAP3K3 MAP3K5 MAP3K6 MAP3K7 MAP3K8 MAP4K4 MAPK1 MAPK10 MAPK11 MAPK12 MAPK13 MAPK14 MAPK15 MAPK3 MAPK7 MAPK8 MAPK9 MAPKAPK2 MAPKAPK3 MAPKAPK5 MARK1 MARK2 MARK3 MASTL MELK MERTK MET MKNK1 MTOR MYLK NEK2 NEK6 NEK9 NLK NUAK1 NUAK2 OXSR1 PAK1 PAK2 PAK3 PAK4 PAK6 PBK PDK1 PDK2 PDK3 PDK4 PDPK1 PIK3CA PIM1 PIM2 PIM3 PKM PKMYT1 PKN1 PLK1 PLK2 PLK3 PRKAA1 PRKAA2 PRKACA PRKACB PRKACG PRKCA PRKCB PRKCD PRKCE PRKCG PRKCH PRKCI PRKCQ PRKCZ PRKD1 PRKD2 PRKDC PRKG1 PRKG2 PTK2 PTK2B PTK6 RAF1 RET ROCK1 ROCK2 ROS1 RPS6KA1 RPS6KA2 RPS6KA3 RPS6KA4 RPS6KA5 RPS6KB1 RPS6KB2 SGK1 SGK3 SIK1 SIK2 SRC SRPK1 STK11 STK3 STK38 STK39 STK4 SYK TAF1 TAOK2 TBK1 TNK2 TRPM7 TTBK1 TTK UHMK1 ULK1 VRK1 WEE1 WNK1 WNK2 WNK3 WNK4 YES1 ZAP70
Column: MSB-19-e10631-s003.xlsx-Kinases-kinase
Caption: 292 TFs across 1,187 cancer samples (1,110 primary tumours and 77 cell lines; Dataset **EV1**)  Dataset EV1  Click here for additional data file

Genes (292): AHR AR ARID1A ARID1B ARID2 ARID3A ARNT ASCL1 ATF1 ATF2 ATF3 ATF4 ATF6 ATF7 BACH1 BACH2 BATF BCL11A BCL3 BCL6 BHLHE22 BHLHE40 BMAL1 CDX2 CEBPA CEBPB CEBPD CEBPG CLOCK CREB1 CREB3 CREB3L1 CREM CTCF CTCFL CUX1 DNMT3B DUX4 E2F1 E2F2 E2F3 E2F4 E2F5 E2F6 E2F7 EBF1 EGR1 EHF ELF1 ELF3 ELF5 ELK1 ELK4 EOMES EPAS1 ERG ESR1 ESR2 ESRRA ETS1 ETS2 ETV1 ETV4 FLI1 FOS FOSL1 FOSL2 FOXA1 FOXA2 FOXJ2 FOXK2 FOXL2 FOXM1 FOXO1 FOXO3 FOXO4 FOXP1 FOXP2 GABPA GATA1 GATA2 GATA3 GATA4 GATA6 GATAD1 GFI1B GLI2 GRHL2 HBP1 HHEX HIF1A HINFP HMBOX1 HNF1A HNF1B HNF4A HNF4G HOXA9 HOXB13 HSF1 IKZF1 IRF1 IRF2 IRF3 IRF4 IRF9 JUN JUNB JUND KDM5B KLF1 KLF13 KLF3 KLF4 KLF5 KLF6 KLF9 KMT2A LEF1 LHX2 LYL1 MAF MAFB MAFF MAFG MAFK MAX MAZ MBD1 MEF2A MEF2B MEF2C MEIS1 MEIS2 MIER1 MITF MNT MTA1 MTA2 MTA3 MXI1 MYB MYBL2 MYC MYCN MYOD1 NANOG NCOA1 NCOA2 NCOA3 NCOR1 NCOR2 NEUROD1 NFATC1 NFATC2 NFE2 NFE2L1 NFE2L2 NFIC NFKB1 NFKB2 NFYA NFYB NONO NR1H2 NR1H3 NR2C2 NR2F1 NR2F2 NR2F6 NR3C1 NR4A1 NR5A1 NR5A2 NRF1 ONECUT1 OTX2 PAX5 PAX6 PAX8 PBX2 PBX3 PDX1 PGR PKNOX1 POU2F1 POU2F2 POU4F2 POU5F1 PPARA PPARG PRDM1 PRDM14 PROX1 RARA RBPJ RCOR1 REL RELA RELB REST RFX1 RFX2 RFX5 RFXANK RFXAP RUNX1 RUNX2 RUNX3 RXRA SIX2 SIX5 SMAD1 SMAD2 SMAD3 SMAD4 SMAD5 SMARCC2 SNAI2 SNAPC4 SOX10 SOX11 SOX13 SOX2 SOX6 SOX9 SP1 SP2 SP3 SP4 SPI1 SPIB SREBF1 SREBF2 SRF SSRP1 STAT1 STAT2 STAT3 STAT4 STAT5A STAT5B STAT6 TAF1 TAL1 TBP TBX21 TBXT TCF12 TCF25 TCF3 TCF4 TCF7 TCF7L2 TEAD1 TEAD2 TEAD4 TFAP2A TFAP2C TFAP4 TFDP1 TGIF2 THAP1 THAP11 TP53 TP63 TP73 TWIST1 UBTF USF1 USF2 VDR WT1 XBP1 YY1 ZBED1 ZBTB11 ZBTB33 ZBTB7A ZEB1 ZEB2 ZFX ZKSCAN1 ZNF143 ZNF217 ZNF24 ZNF263 ZNF274 ZNF384 ZNF592 ZNF639 ZNF740
Column: MSB-19-e10631-s003.xlsx-TFs-TF
Caption: 292 TFs across 1,187 cancer samples (1,110 primary tumours and 77 cell lines; Dataset **EV1**)  Dataset EV1  Click here for additional data file

Paper: PMC9996241
